Paper: PMC13632142 (part 5 of 7)
Source: Rummagene, which extracts columns of genes from supplementary tables. Genes are given as human symbols even where the study used another organism, and not in the table's order.

Column: 13073_2026_1711_MOESM2_ESM.xlsx-celltype_markers-Cancer-associated_fibroblast
Genes (1663): SMIM3 ZFP36L1 TMX4 TIMP2 RING1 FAP MDK GUCY1A1 RBPJ SKIL SEC16A ADAM12 AKT1S1 MYL9 MAN1A1 APBB2 C1orf198 TOR1AIP2 NPEPPS SKAP2 AHNAK2 UBL3 SGCB FAM20A CBY1 EPB41L2 GNA11 COL8A1 RNH1 SERPINE2 APOL6 ZHX1 YKT6 WASL IFIT3 CALD1 GLIPR1 POLM KLF13 AKT2 LUC7L DDR2 TMEM119 MOCS2 P3H4 SENP6 TCEAL9 USP47 CD99 ARPC1B ARMCX2 SNTB2 PLXNA1 CCDC80 ENPP1 PLPP3 SEC62 MVB12A CLIC4 AFAP1 RECQL WDR41 LRRC15 SETD7 CD63 UBE2L6 STX7 KIFAP3 EHD2 CNPY4 PLAU NT5C NFIC BCAT1 COL5A2 RBM5 PHC2 PLSCR1 SESTD1 LHFPL6 ATXN2 TUT4 NEK7 H3-3A NME4 PRRC2B PDPN CHID1 ZBTB7A PRDX4 LAP3 PHLDB1 TRIM22 AZI2 MAGEH1 GLIS2 H3-3B C6orf89 CFAP36 WWC2 TNRC6A PDIA4 OS9 FKBP8 PTMS TNS3 SMARCB1 CYB5R3 QKI BAD NEXN CMTM3 SPARCL1 HLA-F IFI27 TMEM158 ZNF428 CAPN2 HEXA MYADM PTPRK GPATCH8 CTSA KLF3 SEC23A PACS1 USP11 COPB2 BMPR2 ZRANB2 GPC1 AHI1 KCTD12 KIAA1217 BGN STAG1 PDS5B FZD1 WWC3 TMBIM1 SMTN INHBA FRZB HOXC6 POLR2A ARHGAP21 SLAIN2 YPEL3 NIPBL TMEM184B SH3GL1 PODN GORASP2 TMEM230 PTPA H2AZ1 SPTBN1 ST6GAL2 TOR1AIP1 LY96 PTTG1IP MAF FERMT2 TES PRELP RORA SUGP2 SURF4 CUEDC2 CDK2AP1 COPS8 CYTH3 TOP2B MAN1B1 NOTCH2 CNIH1 PLAGL1 S100A4 CALR MYLK GULP1 TSHZ2 CDK14 TPP1 MXRA7 RAI14 EFEMP2 CRTAP DESI2 SRPX ZYX PDZRN3 ILK BIRC6 PTK7 P4HA1 RAB34 SPATS2L PPP2R5E SZRD1 LGALS1 SLC39A13 TMSB10 SLC26A2 TENM4 IRAG1 AKIP1 BST2 COL4A2 PLPP4 CDC27 AKT1 PLOD1 ATP2A2 VMP1 RALB BACE2 ANTXR1 TAGLN FUT8 IPO5 PTPN12 TMF1 LRRC59 SNX7 GAS7 ASPN FNDC3A IRF2BPL FGFR1OP2 PKN1 PICALM PKD1 HYI KCTD10 CAND1 WDR1 PLEKHO1 C1QTNF6 CDK13 BCL9L GASK1B CALCOCO1 TM9SF3 TRAM2 DYNC1I2 DDX24 MTLN GRP PODNL1 AP3B1 SH3PXD2B SERPING1 TNKS2 SELENOF SRPRA CTHRC1 PLIN3 SGCE SND1 WNK1 RIN2 MIA3 MORF4L1 FIBIN MX1 FSTL1 STEAP2 URM1 ITGB1BP1 EPHX1 FYN TCF4 RAB31 CERCAM LMNA NREP BHLHE41 TMEM47 SMC6 CHPF2 BDH2 TPM2 SH3BGRL DSE YAP1 TUBB2A PDIA3 LPGAT1 DNM1 C11orf96 CD151 SNX17 SGCD TSPYL2 CSNK1E ACTR1A GSTO1 TMEM126B LTBP1 ABL2 ANKLE2 DYRK2 AGRN BRD3 GLG1 GNS SERINC3 H4C3 FILIP1L FLNB TUBB6 GNG11 PLSCR4 LAMB2 CHPF MPHOSPH8 OMD CREB3L2 RBCK1 UBE2E3 B4GALT2 B4GALT1 STK17B VEGFB CILP SELENOM UBXN6 LXN MSRB3 GCC2 DCN RUNX2 SELENOW CTNNA1 CANX PTPRD DCTD PDLIM4 ZNF451 GATAD1 FBLN5 PAM GTF2F1 IFI35 KDELR2 XPC MAP4K4 CHSY1 DBNL MAP7D1 KLHL42 CREBRF COL5A3 RIC8A IFFO1 C12orf75 ADD3 OLFML2B MCRIP1 TNS2 HSD17B11 PPFIBP1 TPT1 IFI16 UBE2H PDLIM5 IGFBP6 TLN2 FLNA XAF1 SNX2 PHLDB2 METRNL CIAO2B SLC38A10 NR3C1 XIAP TMEM176B MBNL1 ZEB2 BACE1 PPP1CC UROS NID1 GLS TAX1BP3 EXT2 DCBLD1 ZC3H11A P3H1 F13A1 SPSB1 HEXB ADAMTS12 TNIP1 PRKCSH PLAT OPTN ANKRD10 AIDA CHD9 REST PKD2 FHL1 PHTF2 PRDM2 CDC42EP1 AP3D1 MMP2 IAH1 FNBP4 CD81 PDE4DIP LAMC1 TXNDC15 SLC2A3 DACT1 BFAR PKIG SMIM20 DLGAP4 ARCN1 MED8 CMTM8 CNN2 CAV1 UBE2E2 SECISBP2L ISOC2 AMOTL1 RYK LPIN2 EMP3 VIM F2R DEGS1 WDR13 ZMAT3 SEL1L NXN IL1R1 PRNP PTEN LOX ALDH1L2 RRBP1 KCTD20 TMEM167A ANXA4 RTL8C TIMP1 CALCOCO2 VCL IL13RA1 PRSS23 CTDSP2 PHF3 ACTA2 FAM3C MLXIP OGT PLAC9 FUCA2 NAGK RNF213 NRN1 CCPG1 PPIB SLC16A3 UTRN GGT5 REXO2 ATRX MICOS13 IRF7 TPBG LAMB1 NAV1 DR1 GLI3 DDX50 RGS16 MAP3K2 CSF1 PHACTR2 EPAS1 ZCCHC24 ADAM9 CEP170 C1S TRIO STX8 SHOC2 SPTAN1 SEC31A FLII MAP1B LEPROT SORBS3 ZNF106 SMYD3 CAST FAM50A KLC1 RCN3 ACTN1 TRIM8 MX2 DAPK3 COL1A1 RBMS1 ZEB1 PRICKLE1 FKBP9 VAMP3 OLFML3 MYO1D PGAM1 TADA3 RARRES2 ASAP1 DCTN2 WNT2 UBAP2L MARCKS HIPK3 TGOLN2 AKT3 CCNY ERBIN GMPPA MBTPS1 NFAT5 GPNMB ACTG1 SYNE1 APP PCSK7 MYOF VGLL4 SFRP2 TMEM243 CAVIN3 PRDX5 ANXA11 TTC17 NET1 JOSD2 ARL4C TRIP11 BRI3 STEAP1 ECM1 PDGFC WBP1L ARL1 NTM GALNT1 ZNF638 SLC44A1 FNIP2 DBN1 CDC42BPB EDEM3 SLC25A36 RCN1 COL4A1 MGRN1 ZNF521 HMGXB3 COL5A1 GALNT11 CCN2 SP100 LAPTM4A UROD SMAD2 GLIPR2 CALM1 SPHK1 FBLN2 LGMN PARVA SHFL COLGALT1 NINJ2 PPFIA1 CD248 GNB1 CALU NFIX LTBP4 HMCN1 RBMS3 MAPK1 ARL5A CCDC50 AGO3 RWDD1 ITGB1 NRIP1 PPP3CB RRAGA SEMA5A STK25 DTX3L PIGT ALDH18A1 ITM2C GOLGA2 B2M PCDH7 SFT2D2 SUN1 REX1BD HEPH FKBP11 ANKRD28 CRK MXRA8 KDM5B PHYKPL NTAN1 SKIC3 DIP2C MMP14 SUGCT CLSTN1 MBNL2 PDGFRA SHC1 LRRC32 HOXC9 NEGR1 S100A6 TP53I3 DNAJC15 CBFB PRMT2 BAX SLC39A14 TAOK1 OAS2 ATN1 FAM89B MPV17 SEC22B HSPG2 PHPT1 NAAA POLD4 EFR3A HLA-A SERF2 USO1 ADAR ITGBL1 ACTB IKBIP CTBP1 BASP1 IDS PPP3CA SMARCA5 ZNF668 MED13 ABCA1 TRPC4AP KRIT1 TNFSF10 UBXN2A YIPF5 RGCC IFI44 GAS6 ZFAND3 SLC38A2 SCARB2 FNDC3B CD55 ABI2 ZMYND11 TGFB1I1 SCYL1 CREBZF MAGT1 PTS AAK1 FARP1 RNF24 IPO9 CRTC3 CTNNB1 SPRED1 KANK2 RNF146 CILP2 SVIL GABARAPL2 SERINC1 RUNX1 CEMIP SETD5 MT1E ITM2B TP53I13 SAR1A CTSZ THY1 PRKG1 BCAR1 SYNDIG1 TMED7 APOL2 FNDC1 H2AJ B4GALT7 PLAUR ADAMTS2 PXDN MPZL1 VAT1 APOL1 ARL2BP PIK3R1 TENT5A TNPO1 ADH5 TRIP12 ADGRA2 TMEM87A MFAP4 ACAP2 NFYB PCNX4 SCPEP1 WDR82 RUNX1T1 GABARAPL1 RSAD2 EPSTI1 EDIL3 SH3D19 CHST15 MICU1 MYH10 ARHGDIA GALNT2 KLF9 EVA1B PDGFRL TMEM109 NFATC4 EPS15 MYO9B ZNF503 GPX1 PHLDA3 IGFBP7 FBXW2 THUMPD2 SDF4 TNC GYPC C1orf122 ZC2HC1A UBA1 ZDHHC9 TMED9 MAP4K5 PCYOX1 ZNF83 YIPF2 ANO6 TSPAN3 AGPAT1 GINM1 A2M PAPSS1 TMEM45A DCBLD2 RAB23 ARHGAP1 PAWR ANKH VPS36 OGN TPM1 RAMP1 RHOQ FAM107B ATP2B4 CTDNEP1 TOM1 TMED1 PRDM1 GJB2 GJA1 GFPT1 CAV2 TSKU VCAM1 IFIT1 TTC3 SFRP4 MAGED1 ZFPL1 IBTK SPECC1 TPD52L2 DENND2B COL11A1 TPM4 SULF2 GFPT2 SNX6 ERI3 GPX7 CDC42BPA NT5E PGM1 MARVELD1 ZDHHC3 OGA SEPTIN11 COL6A1 CCDC92 PYCR1 DRAM1 LAMA4 HGSNAT TMEM43 CST3 SELENON DVL3 PSMB10 HERC2 C1QTNF1 MRC2 HUWE1 TWSG1 FBLN1 HDAC7 PBXIP1 FBXL5 ZNF280D PDLIM3 ZFYVE16 LHFPL2 LRP10 VKORC1 ARHGEF12 SPG7 FRMD6 WIPF1 GSN ACOT9 CHD4 TCAF1 FAM229B PMM1 LTBP2 USP22 TRAM1 JCAD NMD3 TNRC18 HECTD1 SLC38A5 PPP1R18 ERLEC1 ADAM10 H2AZ2 BPTF PTN FSCN1 LBH TMEM263 SUN2 MXD4 P3H3 DKK3 TUSC3 JMJD1C CALHM2 IFITM1 BIRC2 ZC3H13 GLIS3 STMN3 ARAP1 COL14A1 PDGFRB MON2 LRIG1 SUMF2 ZBTB20 COPB1 SLC30A5 TAOK3 TPST1 MEF2A FGF7 PLEC EPC1 MACF1 PTPN14 STXBP5 NID2 PRRX1 CCND2 MDFIC UACA SETD2 MRPS6 DICER1 SPRY1 SPEN PRRX2 SH3BP5 THBS3 AHNAK MYL12A NNMT VPS51 MYDGF USP34 COL3A1 ROR2 DOCK1 ARHGEF40 RNF145 RUFY3 CFH SDC2 ZMYM2 ARF4 GOLT1B TJP1 SERPINF1 LOXL1 MTR DNAJB14 WDFY1 NKTR VOPP1 FBXO32 DNAJB4 BCAP29 SPON1 PCGF2 A1BG GOLIM4 CLEC11A LY6E WASHC3 RPS27L RNF115 GNPTAB EMP1 TPGS1 GRN NRDC DNAJC10 GOLM1 CUX1 TAPBP RBL2 CMIP SDC1 C5orf46 CCN1 EIF2AK4 MITF ENAH ATL3 EIF4EBP2 WASF2 FKBP10 SAMD4B KLF10 SWI5 FKBP14 NBR1 AKR7A2 COPA EFHC1 PLOD2 MBOAT2 TMEM204 SLC30A7 MATN3 TCF25 SGMS2 SNX9 SFXN3 SMARCC2 GNB4 NDN RSRP1 ATP6V0C DHX29 BOD1L1 CYBRD1 SPON2 EFEMP1 SCARF2 NOTCH3 TANC2 RECK IGFBP3 CORO1C FKBP7 ARID5B ODF2L C11orf24 ITGAV TLE5 SEPTIN7 UBE2Q2 CKAP4 CRAT COL1A2 HGS CDC42EP3 PTPRA B3GAT3 CNTN1 AP2M1 NRP1 PLOD3 CTSB CAPZB PHF1 USP9X FOSL2 SMPD1 MYL6 MEIS2 TIMP3 P4HA2 OSTC DPYSL2 RAB11B VDR MAN2A1 C1R COL10A1 MCFD2 LTBP3 OST4 NCBP3 HNMT NCOR2 EDNRA NAA60 ACTR10 ITGA1 SNX29 CNP CCDC90B LMF2 SH3PXD2A TRADD NRBF2 PLXDC2 FBN1 ETV1 HTRA1 CASP4 DAD1 IQGAP1 NF1 IER5L ZC3HAV1 EMC10 BEX3 HTRA3 DCAF5 NUCB1 ZNF302 COX16 AP3S1 CYFIP1 SERPINH1 C5orf15 RERE KMT2A CCDC88A ESYT2 GLMP VGLL3 RNASEH2C ARL6IP5 HP1BP3 WWTR1 CREBBP GBP1 RNF216 DNAJC3 EIF4G2 FGFR1 UFSP2 TMEM208 ERICH1 TSPAN9 TMEM127 PCOLCE TP53BP1 ELF2 PIEZO1 ACAA2 SLC39A7 CBX6 FZD7 VPS13C ITGB5 LUZP1 ACIN1 HOXB2 SH3BGRL3 FYRD1 PLEKHA5 LRPAP1 LMAN1 QSOX1 POGZ MAP1A DLC1 PTOV1 CLEC2B MAPK6 TMEM248 OSBPL9 ERCC1 TSHZ3 FOXP1 MKLN1 NCKAP1 COLEC12 GPC6 KDELR3 PEA15 TXLNA HDLBP USP48 DYNC1H1 ARHGAP5 WDR6 ARL2 TGFBR1 EMILIN1 SMAD5 NKIRAS2 ATXN1 SETX PRKAR2A SEC13 TMEM214 ENC1 TBC1D20 EIF4G3 DAP NME2 LRP1 GLT8D1 CTSK RAB6A INAFM1 DCTN1 IFITM3 OAS1 FAAP20 MED10 ISCU LARP1 ADD1 HSPA5 PRCP FOXN3 SSBP3 CAPN1 LSP1 PRRC1 PAFAH1B1 TRIM38 DTX3 MYCBP2 IGF2R H6PD RRAS HCFC1R1 TGFBI PLK3 ARFGAP3 TWIST2 NUMB NBL1 PLS3 COL6A3 KDELR1 CHURC1 DEF8 PAFAH1B2 RABGAP1L RABGAP1 CDKN1C PALLD EID1 RHOA LASP1 ZNF37A DSEL TNFRSF1A CDC26 LPP SPARC ANGPTL2 BNC2 ITFG1 CAP1 ZNF580 DDX17 ANAPC5 SSC5D GOLGA3 FAM20C ABHD17A CDIPT RBIS ACVR1 ZNF469 RAB3GAP1 CADM1 COL6A2 SHISA5 RAB1B THBS2 TPST2 SAT2 NEK6 MMP11 PSMF1 NPLOC4 ROCK2 CPXM1 FBLIM1 ARFRP1 NBPF14 BET1L CEMIP2 SSPN SHISA4 CHST11 CAMK2D STX12 FAT1 CIAO1 CNOT12 TEAD1 SKA2 VCP CNN3 FBXW5 MGAT1 PMP22 RAB24 C12orf57 CSGALNACT2 TMEM115 SIL1 MFGE8 ALKBH5 ICMT EPS8 RNF144A PPP6R3 NFE2L1 PJA2 SEMA3C GOLM2 EIF2AK2 WSB1 EHD1 GABARAP TGFBR2 SS18 CPQ RBM6 POSTN CHN1 STAT2 CREB3L1 CRISPLD2 SUSD6 CDH11 CYP1B1 TCF12 ANXA5 SNAP23 MAP2K2 MYH9 SYTL2 RELA CXCL12 MXRA5 CCDC85B ZNF292 BICC1 PPP1R12A TCTN3 N4BP2L2 SLC35H1 SUPT20H COL12A1 ZNF532 MFAP5 MICAL2 RASAL2 ABL1 VTI1B C15orf61 MIER1 LMO7 UBTF DHRSX LIMA1 ATP6AP2 TCIRG1 PTK2 GPX8 HOPX LMCD1 ROCK1 HIF1A LOXL2 GAS1 COMP MESD CISD1 SLC9D1 RAB32 MIB1 OSMR RFLNB CHD3 GOLGB1 TUBA1A HES4 MINDY2 GOLGA4 ZFHX4 COL18A1 LIX1L ITGA5 FN1 SNX27 KATNBL1 PHF14 PSMD1 ACTN4 SEC61A1 SERPINB6 ANKFY1 CFAP97 TNFRSF12A UBR4 PRAF2 TIA1 DST ITGA11 TMEM87B VEZT MRAS IFITM2 SLFN5 IFI6 PLPP1 TNRC6B IGF1R TSLIG3A ECM2 FNBP1 RBPMS ENG TCEAL8 BTN3A2 CPD PDLIM2 NSD1 COPZ2 PPIC AFF4 LATS2 KIAA0930 TMEM98 STT3A DIO2 FAM114A1 PSMB8 GPR107 LIMS1 PPP1R13L CD276 IST1 YIF1A AKR1B1 MAN1A2 CAVIN1 NUMA1 GREM1 HIC1 CTTN KIFC3 SRPX2 TWF2 COPG1 ISLR RBFOX2 FHL2 DYNLT3 TMEM176A ABHD2 NPTN VPS25 LIMS2 PRKAR1A SF3B1 OGFR AEBP1 GALNT10 EEA1 AP2A1 CPNE1 TMEM259 GANAB PAXX ETHE1 ANKRD17 C5orf24 DAB2 SMOC2 BPNT2 TNS1 THBS1 PSAP DPYSL3 COX7A1 CTSF CTDSP1 CCM2 DAG1 CLMP NHLRC3 PRRC2A NOX4 COL8A2 BLTP1 LUM PIAS3 LRRC17 CDK5RAP3 EIF4E2 TSC2 TMED10 ITPRIPL2 CPE COPS7A C1RL PDLIM7 SREK1 PLXNC1 SMARCA1 MYO1C SLC20A1 SULF1 NUDT3 MICOS10 RABAC1 MED15 PEAK1 MPRIP OLFML1 IFI44L SLC6A6 GXYLT2 MGAT2 DYNC1LI2 SIPA1L1 H1-0 CIMAP1B PARP9 CGGBP1 SEPTIN2 GNG12 TMEM106B P4HB WIPI1 IFT20 MAP4 PURA ARFGAP1 TCF7L2 CTSO CCNG1 BLOC1S6 SSR3 CDC50A RNMT PDCD6IP RIF1 UBE2J1 RBMS2 FHL3 MSN HLA-C STK17A TGFB1 KIDINS220 CLTC FST EIF4G1 SKI IGFBP4 SPIN1 ID3 COL15A1 PLXDC1 CIZ1 REEP3 PLD3 VAMP5 AXL IL32 C1QTNF3 SGIP1 C3 MFAP2 AOPEP SOD3 BBLN PHF20L1 GDI1 SNAI2 TRAPPC1 PLXNB2 PLBD2 NRBP1 PRPF8 UBE2Z STAT1 MYO1E SLIT3 TM2D2 PHF11 BAG2 TSPAN4 RSU1 HAPLN3 SPOP PML DPT ALDOA ESD LENG8 HOOK3 NUAK1 SREK1IP1 SH3GLB1 ELK3 ARMCX3 ISG15 MVP FMOD SPART HSP90B1 SAMD9L GAA PARP14 FBXO11 SLC5A3 LTBR KDSR FTSJ1 MEIS3 LGALS3BP HEG1 SPOCK1 UNC5B MYO1B MARK3 CCS CAMSAP2 NICOL1 ACTR2 ANXA1 OSBPL8 PAPSS2 ARF5 GLT8D2 PMEPA1 NRP2 PTGFRN ANXA6 WDR45 ZBTB38 SPAG9 KLF2 FXYD6 PSMB9 SSH1 TLN1 ATM IFI27L2 ELN POLR3GL GNAI2 MAML2 CARHSP1 HLA-B ANKIB1 ATF7IP CCNL2 STK38 GNPTG VCAN MAP1LC3A ALDH1B1 RBM3 DTWD1 TGFB3 AKAP13 ARLN SEC24D PTPRG GOPC ANTXR2 ZBED1 SMCO4 COL16A1 BMP1 MYL6B KIF26B GBP2 AGTRAP DDOST HOMER3 ZNFX1 BSG ST3GAL4 DUSP3 PGM3 WASHC4 CSRP1 BORCS7 LNPEP ARSA TACC1 XRN1 EPN1 TBC1D9B CHST12

Column: 13073_2026_1711_MOESM2_ESM.xlsx-celltype_markers-CD8_T_cell
Genes (1079): PFDN5 BTG1 PCM1 DGKZ ANKRD44 PTK2B TNFRSF14 KRAS ZNF800 XPO1 INO80E TMEM243 AKIRIN1 RNF213 DDX3X MCM3 PRDM2 STAG2 MKI67 CAPZB RGS1 UBE2N CKLF SDHA CLK1 GRK2 CLIC1 TRAPPC2L FIP1L1 BCL7B SOCS1 DUSP2 LTB CCND3 DDOST MT1F CCDC167 SHISA5 ARHGAP15 SRRT PLP2 EZR MYL12B DAZAP2 TNFAIP8 SH3BP1 CD2 TBC1D10C PPIG PCSK7 SHFL SH3KBP1 ITK PAXX FKBP5 CD47 CD3G OAS1 DDX24 CDC42SE1 UBE2D2 HNRNPA2B1 CD8A TXNIP CAPN2 ZBTB7A POLR2B SKAP1 PARK7 LRP10 NCOR1 SPSB3 NUDT22 SLC38A1 VPS36 IKZF3 HAVCR2 HNRNPM ITGB1 CCSER2 CDK2AP2 SLF1 CDC42 TRAF5 SCML4 IRF7 REST RIF1 GMFG MSN CPNE1 ARRB2 ELF1 GNLY PGK1 FLNA PRR13 LPIN1 MIS18BP1 ODC1 TSPAN5 SLC5A3 HLA-DMA SS18L2 CNOT2 SP140 HMGN2 MATK BDP1 BIRC6 GNG2 OGFR TNFAIP3 TOMM5 MAP4 TTC39C OPTN RBMX ARHGAP45 XCL1 ITGB2 M6PR MACF1 ATF7IP RHOH DEF6 PAPOLA ALOX5AP CREB1 ALDOA CD44 SF3A1 ILF3 SMCHD1 SRSF5 HP1BP3 POLR1D LYAR FKBP11 PTPN6 SIT1 TRIR TAOK3 PRKACB GPSM3 LAP3 RBIS RNF4 NUDT1 MFF APOBEC3G ZRANB2 TANK CCNDBP1 IQGAP1 FBXO7 CCL5 PRPF40A RAC2 CHD1 RBM25 SPN EMB DDX5 PTPRCAP COX5A ANKRD28 BAX CTSC SELPLG H2AZ2 CRIP1 IFT25 EFHD2 ANP32E KLRD1 IQGAP2 CNOT1 RAP1A APBB1IP CD7 CD37 WAPL DNAJC8 OSTF1 FABP5 PDE7A ZFP36 PDE4B POLR2E FKBP8 PARP14 CIAO2B MRPS6 CREM MRFAP1L1 SNRNP40 IFI16 DAXX HCLS1 RNF19A CMC1 CD96 ZC3H15 JAK3 RABGAP1L RASSF5 SAMD9L FASLG ZC3HAV1 RCSD1 ADH5 ARL4C PSME2 CCDC88C HIF1A PFN1 REL ANXA11 PCBP1 ZNF683 DR1 UBXN4 AATF USP48 PPIH TCIRG1 ANXA6 ZBTB38 ACAA1 NDUFA3 LDHA CD82 VIM TRADD FAM107B SYNE2 DNTTIP2 ADD3 SF3B1 OAS2 VDAC3 VPS37B PPP2R5C LBH LSP1 LAPTM5 TADA3 ADAR SYTL1 SSBP4 SUN2 BAZ1B IFITM2 VAMP5 FNBP1 REX1BD RPA3 H2AZ1 PRKX ESYT1 SLC20A1 SPCS3 RPSA CTCF ARHGEF1 SCAMP2 CCL4 PDCD2 CNBP PNRC1 LUC7L3 CORO1B DIP2A G3BP2 PNISR RPL28 USP15 PPM1G CYTIP DHRS7 RAN RASAL3 CD3E CDC42EP3 GSDMD ZNF638 ADD1 SLA KLRC1 SARAF XAF1 GPBP1 TMX4 ITGB7 SYTL3 RAB8A MYL12A ACTB TLE5 RGS10 DYNC1H1 SUZ12 SEPTIN6 H3-3A SMC2 HSPA4 TPT1 LPIN2 ID2 SSNA1 RPA2 CCND2 C12orf75 DENND2D SEPTIN7 ARHGAP9 MED10 DNMT1 ITM2A ECI2 OASL POLR3GL FAM50A PSTPIP1 HNRNPH1 APRT SMARCE1 RGCC ITGAL UXT DENND1B UHMK1 NARF KIF20B UBE2L3 TAP1 PSMA6 NSA2 PET100 RBM3 AP1M1 EIF1B SERBP1 PNN R3HDM4 CMTM3 PIM1 SSU72 BBLN PSMG2 UBA2 PTPN7 HDAC1 TAF1D SCAF11 VCP GZMH STK17B DNAJB14 TNFRSF1B MRPL16 GOLGA4 ARID4B CLIC3 SEMA4D SEPTIN1 VPS51 TRAF3IP3 GPRIN3 PLAAT4 FXYD5 HLA-C GLS IDS TIAL1 CCDC107 SNRPD3 LNPEP CFLAR PTPN22 TSEN54 RNASEH2B ANP32B CDC25B INPP5D PIK3R1 TGFB1 TSLIG1 ATRX ACTR2 TMC6 ARF6 BLOC1S1 APOL6 AHNAK FYRD1 CCNH PPP1R2 UTRN ISG15 SUPT16H LSM8 CTDSP1 LDHB ABI3 XRN2 PDIA6 HMGB2 UCP2 MAP2K3 PTMS DCTN3 PCBP2 SF3B4 SLA2 MCL1 AKNA ARID5A WASHC3 H3-3B PIAS1 CCDC12 DEK MX1 HMOX2 UBE2L6 H4C3 FRYL PIN1 ARLN SLC2A3 XCL2 ATP6V0E2 ZFAND2B LCP2 PHB2 ZEB2 SLC25A3 SH3BGRL3 TLN1 CLEC2B GLG1 SKA2 TAF15 CNTRL NSD3 ARPC5L PPP4R3A MCRIP1 GYG1 PSMA5 GCHFR ITM2C PAIP2 CDC42SE2 IVNS1ABP ACAP2 EIF3G LSM6 TMOD3 ARL6IP4 DIAPH1 HMGB1 NUP210 ZAP70 PRDM1 ST3GAL1 SF3B2 GNAI2 CCM2 CD247 NT5C RAD21 GZMM CALCOCO2 YME1L1 IRF1 SRGN HLA-A BIN1 PGAM1 PHF3 SAMHD1 EIF2AK2 PDIA3 RAP1B CD84 SNRPC KRTCAP2 TMX1 COMMD8 PAFAH1B1 LYST WNK1 NR3C1 SIVA1 ORMDL1 IL32 SNW1 ARPC5 CHD2 ITM2B SPTAN1 FBXW5 SAMD3 IL2RB PSMF1 FYN RSRP1 PSMB8 TRIM22 SYNE1 PPP1R12A GZMA NFATC2 RBMS1 FERMT3 DUT HLA-DRB5 PARVG HOPX CLEC2D CASP8 ANXA1 EIF3F TUBA4A CELF2 GTF2B RPL36AL OGT TSC22D3 SMC1A LCP1 RASGRP1 GNB2 ATG12 GABARAP OSBPL8 MAPRE2 TSPAN14 DOK2 CAPZA1 ISG20 B2M HLA-E CASP4 MOB1A CCDC69 EIF5A WDR82 CD27 THYN1 CTSA KMT2A ITGB1BP1 CYRIB SLFN5 ATM HLA-F FAM111A TIPRL GTF3C6 DNAJA2 NMI PRPF38B EIF3M PRKCH STIP1 PTPRC WAS RTF2 NASP EPSTI1 VPS28 NR4A2 BIN2 SIGIRR CD53 WIPF1 LIMD2 HNRNPR YPEL5 LEPROTL1 EIF4H GIMAP7 CCL3 IKZF1 GGNBP2 DDX6 GRB2 UBXN1 IFI44L FIBP IK RHOG S100A4 MYCBP2 SMG1 CALM3 ARHGEF3 CD74 LDLRAD4 SSBP1 ARL6IP5 CDC37 MAZ TCF25 COMMD7 PCGF5 YWHAB CD2BP2 ARHGAP30 ANKRD12 RANBP2 DDX17 TMEM160 SP110 MAGOH LPXN UBL5 RBPJ GDI2 CHST12 EEIG1 SFXN1 PPP1R7 BRD2 RPS26 LRRFIP1 RPS21 COPS3 TERF2IP CBLB PSIP1 CYBC1 DBNL TPR N4BP2L2 PAK2 COTL1 MAPK1IP1L PLSCR1 PARP9 ARHGAP4 ACAP1 CALR RESF1 ADGRE5 NDUFV1 JPT1 LSM7 TIGIT MRPL28 WDR33 DOCK8 THRAP3 MCUB SIRPG XRCC6 ILKAP TMC8 HIGD2A TMPO SP100 FUS CHORDC1 TBCD LBR PTBP3 ARPC3 POLR1H CRTAM LYSMD2 B3GNT2 GTF3A ERP29 PYHIN1 SRPRA GPR171 CYBA SNRNP200 PDCD4 CD52 MYL6 ATP2A3 RPS15A SNX17 CNPY3 ATP2B4 MITD1 SEPTIN9 ZNF292 IRF3 LMNB1 AKAP13 XRCC5 IFI44 RNF167 SFPQ STAT1 PDLIM2 RCAN3 RUNX3 EML4 ETS1 TNIP1 CIAO1 PTTG1 CFL1 TPST2 GBP2 PTPRA POP4 UBAC2 AKR1B1 PPP1CC DDX39A TMUB1 TMEM50A SLTM GALNT2 KHDRBS1 UBE2I CST7 GBP1 STARD3NL RTRAF FUBP1 RSRC2 CCAR1 EIF4G2 GYPC SIRT7 RFC1 SMC3 BCAS2 SNRPA CNN2 RNF149 DGUOK SYNRG RHOF RPS6KA3 PSMB10 SLBP NUCLEOLIN PARP10 GAPDH NRDC IL2RG NFATC3 TAF10 FNTA KCNAB2 CASP1 CORO1A RASSF1 TRABD SETD2 PIK3IP1 CIB1 CNOT6L SRSF11 EWSR1 BUB3 RBM17 PHLDA1 DERL2 RER1 ATG5 PHF11 ATP5MG CEP57 ATP5F1D ACTG1 SERPINB1 CD99 EIF3A RHOT2 CD6 SELENOT POLR2A LITAF STOM CEMIP2 TAGAP PRPF8 RTCA RAB27A CD3D CDKN1B FGFR1OP2 MRPL54 DHX36 CYTH1 RNF166 TCERG1 TRIM38 NOP58 ARID4A CXCR4 ATP5F1E PARP1 ARPC4 ITGA4 CCL4L2 PSMB9 NKG7 DDX46 GABARAPL1 SRGAP3 KANSL1 PPP1R18 BPTF ARAP2 NT5C3A SNRPD2 TMSB10 IL10RA HNRNPUL1 HERPUD2 RAB1B SHKBP1 GNG5 USP47 PDCD10 POLR2G MAD2L2 ARPC2 MYO1G ARHGDIA ZBTB1 EMP3 MYO1F EMD APOBEC3C XRN1 FMNL1 SNX6 ILK LSM2 HNRNPA3 IFI35 TRAPPC1 HLA-B NKTR SAFB RNF115 PCNA NHERF1 MBNL1 GNPTAB SRSF4 SASH3 SLC7A5 PPM1K TAPBP TWF2 IFI27L2 VASP PRF1 NEMF C9orf78 SAMD9 BTN3A2 SETX OGA G6PD UBE2D3 STK10 CTSW U2SURP PAG1 ZNF644 HELZ SRSF10 RALGAPA1 CREBZF IL16 ARF5 TYMS AAK1 EPC1 DCP2 CLDND1 NFATC2IP PSMD13 MAPK1 TSC22D4 ARHGDIB RBL2 ACTR3 RASA2 ZYX ITGAE PPP6R1 RAB29 SH2D1A ANP32A ODF2L UBTF FDX1 TMA7 STK4 NAP1L4 MLLT6 PARP8 HSPA8 RPL37 CAP1 GZMB PPP1CA RGS19 PRMT2 PTPN1 CBX3 VOPP1 SRRM1 CLPP NUDT21 KPNB1 HNRNPDL NSD1 LARP7 GLIPR2 SURF4 CYFIP2 RALY PRP4K NUB1 ACIN1 ZNF331 RELA CD8B IAH1 RECQL WDR1 PA2G4 KDM5A SON HADHA GPR65 GIMAP4 BCLAF1 TACC1 FNBP4 TES TC2N GZMK IFITM1 MXD4 PNRC2 FAU CABIN1 NIPBL CALM1 KIF2A MBP TMEM109 CENPF PPID PHIP ZFP36L2 DNAJC9 SMARCC2 SZRD1 PRELID1 CEP350 AIP ITSN2 LY6E CSK GLIPR1 SPOCK2 ARIH2 ARPC1B OTUB1 RAB8B NDUFS7 ICAM3 DUSP4 TPM3 RHOA MAP2K2 JAK1 HCST NUP50 BATF OXNAD1 PSME1 SF1 MIER1 NUCB2 HNRNPF EXOSC1 MAT2B RNF187 CCDC85B STK17A IFNG GPI SMARCA5 ATXN1 LASP1 RAB11B PLEKHJ1 ACTN4 CD48 ANAPC5 SRSF7 CXCR3 SAMSN1 SMC4 PTPN4 PTGER4 SMAP2 ABHD17A RSBN1L PIP4K2A SH2D2A PRRC2C MPHOSPH8 TGFBR2 MYH9 C1D LAG3 NRBP1 GSTK1 SNRPB LCK USP1 SH3GLB1 KMT2E PNKP BIRC3 RORA NDUFB3 GBP5 ABRACL MED15 DNAJC15 PUF60 VPS13C EPS15 LRBA YWHAZ CYLD PHYKPL ERICH1 PSMC5 METTL23 STMN1 GCC2 BOD1L1 EVL PTBP1 IRF2 ROCK1 TINF2 ZNF207 MVP PPHLN1 ATP6V0C DPP7 LAT CARD16 TMSB4X FYB1 SDF4 DRAP1 CMC2 RBCK1 HNRNPAB NDUFA12 HNRNPA1 DOCK2 CD69 PREX1

Column: 13073_2026_1711_MOESM2_ESM.xlsx-celltype_markers-pDC
Genes (900): MAPK1IP1L FUT7 SLC7A5 SMIM3 SCAMP5 CHMP1B CBX6 ATP1B3 RPL22 SYK BCL2L11 ITGA4 TRAM1 MGAT4A MYL12A NMT1 TNFAIP8 ZBTB18 TSPYL2 ARID3A YME1L1 PHF3 SKAP2 LARP7 IL16 ADGRE5 SELL ACAP1 HLA-E LPXN SIDT1 FNBP4 NRDC ACTN4 CXCR4 RPL37 MGAT1 RAB21 GOLGA4 CTSB STK17B CNN2 LITAF ARHGDIB EIF2AK2 SINHCAF TRABD PPP2R5C HNRNPA2B1 SCAMP2 CDC40 CYRIB PCNX4 CD68 PPP1R2 PARP10 VOPP1 DDX5 CDV3 IQGAP2 CLK1 DNASE1L3 IL2RG IFNAR2 CSK MSL3 TCF4 ADPGK SFMBT2 WDFY2 RNF213 TBL1XR1 OAS1 PMEPA1 UBE2L6 ATF7IP POU2F2 PPP1R14B SCN9A OTULINL PDCD4 GNAI2 NACA ZDHHC17 TAOK3 BRI3 PAXX GDI2 CAPZA1 ATM PABPC1 HLA-DRB5 CNOT2 PRPF38B RUNX2 NEK8 CNPY3 SEPTIN6 CDC42SE2 SON PLP2 ARID5A RBM5 CDK13 DDX3X PECAM1 APP DBNL NFKB1 ITPR2 TGFBI CIITA U2SURP C6orf62 SRSF5 MEF2D ARPC1B MIA3 DNAJA1 CAPG PFKFB3 SLC44A2 AKIRIN2 N4BP2 CNDP2 REL PTPN1 DAB2 BAZ1A ARPC4 GNG7 VPS13C TXNIP SP110 DAZAP2 DUSP5 SMARCA5 ADD1 TFEC EIF5 ZFP36 WASHC4 ADA NGLY1 H1-2 SUB1 SCAF11 SH3TC1 DOCK10 LY9 ERP29 CLIC3 EZR CCND3 SARAF MAPKAPK3 CYB561A3 MARCHF1 NIN WDR1 RHEX REPIN1 P2RY6 RPS8 SOCS1 RPL34 GPATCH11 BIN2 MDFIC COQ7 HSPA5 PHF11 RIPOR1 RPL36AL CYTH4 CAP1 PARP14 HLA-DMB OGT CORO1A TSPAN3 SAFB CYLD RASGEF1B NUCB2 SELENOS ADAR AP1M1 DERL3 FUS NSA2 SERPINF1 GMFG PARP9 PARVG TPM3 TRAF3IP3 TNFAIP3 GLRX POLB NUDT22 SYS1 FOSL2 EPHB1 CHAF1A RILPL2 RBBP6 EIF3L GLG1 TSPAN13 TGFB1 PPM1G MZB1 GIT2 ABCE1 INPP4A HNRNPU ATP13A2 MCL1 RPL9 TNRC6B RASSF2 JUND EIF4B NUFIP2 ARL4C EEF1B2 DAAM1 EPC1 LPIN1 NIPBL RNMT DOCK8 VPS36 STK17A CIB2 SH3KBP1 SSR3 HLA-F UBE2D3 ARHGAP27 STK4 RICTOR ARHGAP4 ARFGAP3 DDX6 PACSIN1 LUC7L3 ST3GAL2 DDX24 VASH2 DPYSL2 PDE4B RBM25 SFPQ ZNF655 MYCBP2 USP18 DGKZ BIRC3 NFX1 JAK1 CMTM6 RSRP1 CSF2RB CD83 RBM39 KDM6B ARL6IP5 RGS19 CD37 SLAMF7 SF1 ZMYM2 YPEL5 ADAM19 ATOSA MXD4 NT5C3A PPHLN1 WDFY4 HLA-C CYFIP2 SLC35E1 CCDC88A PRMT9 VAMP8 MTPN CSF2RA CYTIP NPC2 PLD4 UBA52 PPP1R10 DPP7 CCND2 NCF1 EGLN3 HSP90B1 HNRNPH1 MT-ND6 SAP30BP IFI16 ZNF331 SPCS3 TLE5 NPC1 EIF4A3 EVI2B RELT IRF4 STRBP TAPBP PMAIP1 RGS10 PAG1 HCLS1 SFT2D2 GPR183 GLIPR1 PRRC2C UBAC2 RPS13 TNFRSF1B THEMIS2 PTCRA GPR65 CCDC69 NAPA ANKRD12 ITPR1 TGFBR2 TPT1 TLN1 PPP6R1 UBE2E2 SH2B3 BLNK HLA-DPA1 TRA2B LNPEP STX16 GGA2 RPL6 KPNA2 ZNF791 PHYKPL TRAF4 FAM53C CREM IRF7 RPS6KA4 RAC2 CAT NKG7 USP15 MIF4GD FYB1 IRF2BP2 BBX B2M LDHB ITM2C LYSMD2 DNAJB14 TMEM107 MX2 SERPINB9 STAT2 UBC MFSD12 JMJD1C CNTRL HIVEP1 COBLL1 OPN3 PTPN22 CTSS SMCHD1 RPSA GRSF1 FBXW5 CLEC2B LSP1 SMC6 LGALS9 TET2 TAF10 GRN MYBL2 PNRC1 ITCH CYBB CD52 TMX1 RAP1GDS1 FOSB SEPTIN9 ATRX RAB8A RNF144B EIF3F IL10RA PPP1R18 ST3GAL4 RNASET2 PSME2 TPP1 A1BG DOCK2 LSM10 CCDC50 GPSM3 LAP3 SPG7 CD38 CHD9 RNASE6 SYNGR2 IGSF6 CHD2 PIK3CD SLC35H1 RUBCN ARPC2 C1orf162 PLCG2 OAS2 HINT1 RAB29 ISG15 NME8 HLA-DRB1 PTGDS SLA2 UXT BOD1L1 ARPC3 JAML SSR4 ACTR2 TOR3A GRB2 TRIM14 SMAP2 KLF13 ARHGAP24 IKZF1 BPTF CHML ACTR3 RPS6KA3 CTSH ZNF292 SERP1 TPM2 PHC3 ANKRD11 CDKN1A FEZ2 ATG101 G3BP2 ZRANB2 NRP1 SLC35F3 TRIM38 UVRAG ST6GALNAC4 CXCR3 CKS2 RREB1 FCER1G ADA2 MAP2K6 XAF1 SELPLG HCST SF3B1 SAMD9 MYO1E P2RY14 ERCC1 CORO1C ZEB2 SRGAP2 CLN8 LYN IRF8 PSMB9 SNX20 CERS6 MBNL1 ARHGAP5 AKAP9 ZFAT SENP6 CFLAR DNAJC7 MPEG1 ADD3 SND1 NOTCH2 MOB1B SMG1 FXYD5 FCHSD2 PFKFB2 LIMD2 HLA-DMA GLS FNBP1 HERPUD1 SUSD1 ZNRF2 IL3RA NR3C1 TCOF1 ARAP2 GNA15 EPSTI1 GRAMD1B PPM1K CD2AP SPCS1 ZFP36L2 H3-3B OFD1 HSP90AA1 IDS CBFA2T3 RPS11 TNFRSF14 FAU BCL7A PFDN5 PHACTR1 BCLAF1 HIGD1A MDM4 NADK ATP6V0E1 ELF1 CLECL1 EMB SAMD9L LRRFIP1 AKAP13 AP1S2 NR4A2 PLVAP NCKAP1L RASGRP2 DHTKD1 SP100 ATP5MG SEL1L3 AIDA CD53 TTC39C VEGFB ETV6 DNM2 CYTH1 ARHGAP15 TRIM44 SERPINB1 TASL PIM3 LTB FIP1L1 CD300A SRP14 GTPBP1 NUDT1 CD36 EMP3 GZMB USP36 FYTTD1 SRGN ETV3 NDUFV2 CDK2AP2 HLA-DQB1 FMNL1 SRSF7 LAIR1 EIF4G2 MEF2C WIPF1 CXXC5 CDYL RPL21 IDH3A TTC17 ZC3HAV1 PLEK PLEKHA2 PNISR NCOA3 ARID1B CYBA RASSF5 TCIRG1 HLA-B GPATCH2L PLAC8 RPS28 CCDC186 RUBCNL TNFSF13B ERN1 ABI1 PNN SERTAD2 GAPT SYNRG SMPD3 PSMB8 B4GALT1 ARID4B AKNA TNFRSF21 GPBP1 ALG2 POLK GNB1 TXN M6PR SEPTIN11 MYCL RBM6 C11orf58 UBE2J1 PSME1 NIPA2 KLHL6 PALD1 CUX1 ZDHHC4 RPS27A APBB1IP CD74 POLR2A DUSP22 BTAF1 TYROBP TAMALIN PLSCR1 GCC2 C12orf75 IGF2R MIS18BP1 ARID4A CNOT6L SSR1 CCNH ZNF207 RECQL5 CTSC TTC14 NFKBID CARD11 SETX RPS9 PRKCB CREB3L2 TUT4 PARK7 BST2 SRPRA MAN1A1 RPL11 ZBTB1 RPS3A BCL11A TCL1A LDLRAD4 DDX17 ABHD15 PIAS1 PTBP3 SUPT5H TRIM22 PHEX TMEM109 MALT1 HLA-A S100A4 NUB1 RHOF UGCG DAPP1 GPM6B SOCS3 USP33 AFF3 RNF149 MGST2 FERMT3 FRYL ALDH2 GPX7 SAMHD1 SLC38A1 TLR7 TFRC UNC119 CORO7 CD4 RNASEH2B TSC22D3 NR4A3 MS4A6A UNC93B1 HLA-DPB1 PDE7A FKBP2 BIRC6 CCS LAMP5 CD48 STXBP2 PCM1 SLC7A6 SHOC2 RGS1 PIP4K2A MAPKAPK2 DNAJC4 UTRN CELF2 UCP2 CRYBG3 PIK3AP1 ROCK1 NIBAN3 RPS12 DNAJB9 IFI44L ITSN2 CLEC4C RAP1B TARBP1 TAP1 RABGAP1L RANBP2 DCK CSDE1 HLA-DQA1 XRN1 PTPRE SEC61B DMXL1 ARHGAP17 RIPOR2 SCT TATDN3 LILRB1 RESF1 SNX9 TOPORS ATP2A3 SRSF10 ATF5 ATP5F1E PYCARD IFI44 PREX1 ANTXR2 H1-10 CMTM3 N4BP2L1 USF2 CCNL1 MYD88 IFI35 RPS23 AREG PPP1R15A ANKRD44 AKIRIN1 NOPCHAP1 BTG2 COX5A HIVEP3 SULF2 N4BP2L2 KDM5A ALOX5AP COMMD6 GGNBP2 ARHGAP30 RPL22L1 PTPRC KLF6 STAT1 SLC15A4 PLEKHO1 RGS2 LBR LILRA4 CDKN2D LRRC26 RAB11FIP1 CBX4 ISG20 HVCN1 IQSEC1 SRSF6 INTS6 MAP3K8 SNRPN LY96 ANXA11 BTG1 DDHD1 RPS27 LENG8 SPEN CD55 CD164 CTSZ GAS6 APPL1 FKBP5 GALNT2 JOSD1 SPIB MX1 NFKB2 RELB SLC20A1 GAK BRD2 CNP TNKS2 ENPP2 CLINT1 MED13L NAGK NSMCE3 CST3 SEMA7A LILRB4 ARID2 DCPS PPIB GTF3A TOP1 AHI1 PTPN2 IFIT2 HYOU1 SLC39A10 SKIL QKI RRBP1 MED26 TACC1 NFATC2IP SPN RNF130 SNX6 HNRNPUL1 ECHDC1 CHST12 ODC1 SIRAL2 KCTD5 NUP62 SMARCB1 SEC31A SETD2 ARHGAP18 CYSLTR1 PBRM1 MAP3K2 MNDA FAM107B LCP1 LAPTM5 ETS1 DHRS7 HLA-DRA MBP SCARB2 MOB1A SMIM5 IKBKB NFKBIZ MAP1A RUFY3 STX7 LGMN ACAP2 PTPN6 INPP5D JCHAIN MCOLN2

Column: 13073_2026_1711_MOESM2_ESM.xlsx-celltype_markers-SCGB3A1_mammary_luminal_progenitor
Genes (638): HIPK2 NCBP2AS2 SH3RF1 CDK6 RALBP1 AIF1L MELTF OBP2B LARS1 STMP1 RPL3 ARMC10 RASA4 RPS12 SH3YL1 INTU NAP1L1 DLL3 ZC3H6 EPHB4 UPF2 TMED3 DNAJC7 PDCD2 WDR73 SMIM30 RPL19 COIL DSC3 MT-CO2 EXOSC5 SPHK1 CRYZL1 RPL6 RPS21 SND1 ETV6 SCPEP1 NUDT14 RPS23 MYEOV SMARCC1 RPL10A SCGB3A1 CCDC50 CRTAC1 BCL7C DTD1 MLF1 FOXRED2 PDAP1 AQP5 FSCN1 EPHB3 CNOT4 RPL7A PAPSS1 RPS3A TET1 SOX6 OSBPL1A ZNF277 FHIT AARSD1 POLR2J POLR2F RPL5 PRSS21 MT-CO1 HOMER2 LAMB1 ZNF3 RPL22 RPL27 RPS10 SLC35F3 SOX4 RPIA PFDN5 COQ8A AP1S1 LUC7L3 ACSS1 NOP53 CZIB RPS28 NAA25 ENDOV ARL16 FBL EIF3H ABHD17A GNG7 SYNGR1 MRPL11 CLMN CCNB1IP1 COMMD3 HDDC2 DSC2 RPS27 TEN1 SPPL3 MED30 PEBP1 CUX1 RPS8 HES6 GRHL1 ACLY LSM7 MOSPD3 SLC25A6 PDLIM3 RPP38 MLXIP FAM53C RMP24 HDHD5 SYNJ2 TGFBR3 NKIRAS2 YPEL3 MRAS CFAP68 KLF5 SMDT1 EGR2 WRNIP1 RPS6KA5 SMKR1 POMGNT1 HES1 STAC2 KCNN4 SOX8 RASSF10 KPNA6 RCAN3 RALGDS TMEM98 PMPCB CDH2 AQP1 NDRG2 FABP7 SOX9 PTRHD1 COA8 FRMD4A RPS6 TFAP2A DGAT2 EIF3L RPL32 RIOK1 CHRM3 DUSP14 ZC3H8 HNRNPA1 PABPC1 RPS26 SBNO1 IMPA2 SLC35E3 NCBP2 PODXL2 TRIP6 SERPINE2 PPP2R3B APOO TENT5A RAPSN ATP5MC1 ZNF397 EFCAB10 DDX52 BEX2 ERI3 COMMD6 SEPTIN4 TPGS2 LLGL2 VPS37B ECHDC3 HDAC5 ZBTB20 ERGIC3 NAT9 PPP1R12A MT1H RNF152 NDUFAF8 CEP57 NEIL2 ST3GAL4 NT5DC2 ZBTB44 CIBAR1 ZNF22 MSLN GMDS MCM7 ELK4 SNAP47 STK3 OSR2 CMTM5 CCND1 CHCHD3 UGP2 SPATC1L SCRG1 NDUFA7 BAIAP2L1 RPP25 ZNF830 USP1 UBE2E3 MRPL12 R3HDM2 PSMG4 STMN1 IRX2 RPS11 ZNF37A AMD1 FMC1 EIF2D FUOM NIPAL3 SRPK2 POLR3H RAC3 DTNB CMTM7 EEF1B2 RPL21 HDAC2 NT5C3B ASPSCR1 CHD6 ARHGAP21 BBLN IMMP2L FAM229B BCL11A FRZB ELF3 ZKSCAN1 ABCE1 MED28 PPP1R1B SSBP3 EHF ROPN1 THAP12 ZFAND1 RPL7 NKAPD1 SRSF9 SLC25A26 RPL37A NDUFS4 EFS RNF139 GGH CMTM8 E2F3 PTPRF MAGEF1 KLK11 BAMBI FOXC1 PITX1 SHPRH FGFR2 MT-ND4 IFT27 ROPN1B TNNT1 RBM17 C15orf61 SLC25A29 DNAJC4 RPL8 MXI1 TTYH1 SFRP1 GABRP SVBP TATDN1 JMJD1C DPH5 CTBP2 GSTO2 KANK1 SLC66A2 IMPACT RPL27A UBA52 RPS29 CDYL RPL30 ID4 RPL17 SDHAF3 DDX50 DLX5 ANK3 RSRP1 RPS25 SYNC C15orf40 AHI1 RPL13 LIMK2 BTG1 ATP6V0E2 GIGYF1 CARMIL1 MTURN ZNF322 ARHGEF9 DSG2 SAV1 OFD1 MYL6B ATP6V0A1 EIF4B RPL23A ALKAL2 SOX10 VGF THRA CDKN2C VEZF1 TOP1MT SCMH1 HNRNPA1L3 CITED4 MT-ND1 AP4M1 ZNF24 RNF138 RPL29 DPCD TMSB15A TXNL4A ORAI2 S100B GHRL H2AC8 NDUFB9 MAPKAPK5 ELF5 FRA10AC1 SECISBP2 EEF2 IFT57 TNRC6B TBL1X ZBTB10 GPM6B RPL13A SNF8 KLHDC10 KIF9 CCDC82 CKB MLLT10 RPL39 CADM1 LTBP4 SIX3 AIRIM RPUSD3 PHF10 KRT19 LAPTM4B ZBTB35 MT-CO3 MARCKSL1 NFIB MAML2 LYRM4 TUT4 FAT1 ITGA6 NME1 KLF3 VPS51 NET1 RPLP1 RBM28 RPL35 ACTR3B EEF1A1 RGMA RPL14 MT-ND2 GLIPR2 ALKBH2 PAXX TSC22D4 AKAP1 FZD1 UQCC6 TAF6 NPM3 CAVIN1 BRI3 YBX1 KIN RPL36 EIF1 SEH1L H2AC25 ST13 CHMP4C ING4 PPIL3 COL27A1 PRKRIP1 RPS17 HS3ST1 SHC4 TFDP2 KMT2E JAG1 RPS20 GLTP DCLRE1C FZD7 MEX3A PIGZ MT-CYB TRAF4 TIMM8B SNRPD2 ZBED11 SPRING1 TMEM203 ZNF518A CREB3L2 PRPSAP1 RPL41 LRRC75A TAF1D RPL23 ESRP1 NPB PCF11 MPST C12orf76 TMEM54 CASC3 ABT1 RAMP2 ZNF33B RPS9 DAPK2 RAB40B CCN6 PCSK1N NSUN6 ZNF562 DNAJC2 KANK4 FAM222B GTPBP6 RPL18A MACROD1 CD320 LRP6 H4C3 ARPC1A QTRT1 DNAL4 RPL34 TDG CTNNB1 GFRA3 ZNF462 GPATCH8 NEDD4L H2AC6 EVA1A MDK CCDC57 PRKX LMO4 H1-0 EFNA4 CAPS NOM1 ZNF83 MFGE8 MRPL42 MT-ND4L RPL35A PAWR MT-ND3 TCF7L2 RPLP0 AFMID MMAB KRT15 RNF220 SLC16A8 SYCP2 RPL11 MIA AFG3L2 INO80C PPP1CC RNF24 TP53I13 RABL2B PPP1R35 EN1 IFRD1 PADI2 CHD7 EIF3E CENPV CPSF4 CCDC85B KCTD1 IMPDH2 RPS16 FIS1 LDHB QPCT TARBP1 TCTN1 SRSF8 MOK CCDC14 CTSF FAHD2A RPL9 MT-ATP6 NOPCHAP1 POP7 BMI1 SMARCD2 VAX2 NUPR2 NOA1 RPS5 AKAP9 RPS24 HDAC1 FOLR1 RPS7 PLPP2 TINAGL1 HMGB2 MZT2B RPS3 AVPI1 SNX22 BCL7A RPS19 DRC9 RPSA PNISR CBY1 CHCHD6 TGFA EPB41L2 UBAC1 RPS27A RPS14 AFAP1 COX11 ARF5 RCN2 AFDN RPS15 ODC1 RPL37 TNNI3 COL11A2 TOB2 WDFY2 CDK19 LRRC61 RPS18 GLRX5 SINHCAF BSDC1 OSBPL2 RPL18 EBPL H2BC21 RPL38 MT1G IFT22 TCEA2 CSTF3 MORN2 MCRIP1 RPS4X SNORC NR4A1 HSBP1L1 RPL12 AUTS2 ECSIT COPRS DDX10 UBXN2A EIF3D PTAR1 GGA1 SUDS3 TRIM2 TMEM97 RPS13 CBX1 C6orf132 ADISSP PYCR1 EFNA3 HRCT1 RPLP2 RPL4 DNMT3A KANSL1 RPRD1A MTERF2 CTXN1 UQCRB ELOA PHF20L1 CUL5
